Paper: PMC6488157
Source: Rummagene, which extracts columns of genes from supplementary tables. Genes are given as human symbols even where the study used another organism, and not in the table's order.

Column: EPI-60-689-s001.docx-1-Gene
Caption: clinical or research purposes, were collected from eight specialist epilepsy and/or genetic centers (Table **S1**)  Click here for additional data file
Genes (135): POLG, MECP2, KCNQ2, SYN1, FMR1, EHMT1, PRNP, CACNA1G, CLN5, NRXN1, MFSD8, SPTAN1, ATP1A2, GABRG2, CASR, FOLR1, EPM2A, GABRB1, PDYN, D2HGDH, GOSR2, FLNA, CHRNB2, HCN2, POMT2, UBE3A, ALG13, CDKL5, SLC12A5, ZEB2, KCNJ10, ATP1A3, SCN1B, CLN6, GRIN2A, DNM1, DCX, KCNQ3, NIPA1, SYNGAP1, CNTNAP2, GABRA1, TSC2, NEDD4L, NHLRC1, DNAJC5, LARGE1, KCNB1, TBC1D24, ARFGEF2, SYP, PNKP, VLDLR, ARHGEF9, SLC35A2, PHF6, EMX2, TUBB2B, SLC25A12, SLC2A1, IQSEC2, STX1B, KCNA1, ADGRG1, SCARB2, CTSD, TK2, CLN8, PAX6, TUBA1A, ADGRV1, PRRT2, CSTB, PRICKLE2, KCNJ11, HEXA, CACNA1A, TPP1, SLC13A5, GPHN, MEF2C, SLC6A8, POMGNT1, GABRB3, ATN1, PAFAH1B1, ST3GAL5, STRADA, SLC1A2, PCDH19, CHRNA4, TCF4, NF1, MTOR, RELN, SERPINI1, FOXG1, PRICKLE1, CACNA1H, CHRNA2, KCTD7, ABAT, KCNA2, CLN3, STXBP1, SCN1A, HNRNPU, CHRNA7, ALDH7A1, GNAO1, ARX, ATP6AP2, KCNMA1, PLCB1, FKTN, CPA6, MAGI2, FKRP, IMPA2, PNPO, COL4A1, CNTN2, POMT1, KCNT1, GRIN2B, SLC35A3, GRIN1, TSC1, PPT1, SLC9A6, SLC25A22, NF2, SCN8A, SCN2A, LGI1
